Source: Rummagene, which extracts columns of genes from supplementary tables. Genes are given as human symbols even where the study used another organism, and not in the table's order.

Genes (56): WIZ, L1CAM, APMAP, HSFX1, PARVB, CACNG1, SULT4A1, GGT7, GRK3, ACBD4, NECAB3, DNMT3B, RAB39B, PANX2, CASK, HNRNPL, LILRB5, RPS6KA6, SHC2, ZNF180, XRCC1, SLC24A3, HLCS, ADRA1D, SLC17A7, ZNF69, CRTC1, SCAF1, FGF22, ASMTL, CDC25B, SPRY3, GGN, RASD2, TSC22D3, PKNOX1, PI4KA, PLCB1, VAPB, STK26, PISD, PAK5, POLRMT, STRN4, EIF3L, PACSIN2, PALM3, SCARF2, PIM2, WDR45, CNFN, FGF13, TMSB4Y, PHLDB3, CACNA1A, DCAF12L2
Column: elife-70779-fig8-data2.xlsx-Raw_enrichment_results-Unnamed_2388
Caption: of the adjusted p-value of each term. See also Figure 8—source data 1 and **Figure 8—source data 2**  Enrichment results of the genes in the consensus module (colored ‘turquoise’)

Genes (56): HDX, PRKACA, DEPDC5, ASMT, MAMLD1, FBXO27, OTUD5, PHLDB3, PAK3, MMP24OS, ZSWIM4, ZNF878, NAA20, RTL6, IRGQ, KRABD4, FGF22, AP1M1, PRMT1, LDOC1, MAP1LC3A, PNPLA5, RINL, SMARCA1, ENTPD6, MAGIX, PALM, SPRED3, NECAB3, DENND6B, GNAS, TTC3, HOMER3, SNAP29, FOXRED2, LENG9, GDI1, HS6ST2, ZFY, FKRP, PVR, PLCB4, MADCAM1, SCAF1, SLC16A8, PSMD12, HEXIM1, ANKEF1, KDM5D, AP5S1, U2AF1, PRNP, SEZ6L, KLHL22, ZNF575, MCAT
Column: elife-70779-fig8-data2.xlsx-Raw_enrichment_results-Unnamed_2389
Caption: of the adjusted p-value of each term. See also Figure 8—source data 1 and **Figure 8—source data 2**  Enrichment results of the genes in the consensus module (colored ‘turquoise’)

Genes (54): RNF24, PYGB, ZNF575, XRCC1, TTLL12, CPT1C, PALM3, SLC23A2, SYP, TMEM184B, NPAS1, OCRL, NLRP2, YWHAH, RYR1, UBL4A, GGT7, APOOL, PRMT1, ARSL, HEXIM2, AFF2, SLC9A7, LRFN1, MISP, NSDHL, DCX, CFAP61, ZNF563, EDN3, LAMP5, P2RX6, ASPHD2, HCN2, MAP1LC3A, PI4KA, MMP24, DYRK1A, SUGP2, KPNA2, GPC3, TOMM40, RRP1B, NUP50, EPS15L1, SNAP25, PALM, PNPLA3, CACNG2, ADGRL1, ZNF222, SBF1, KCND1, FBXO27
Column: elife-70779-fig8-data2.xlsx-Raw_enrichment_results-Unnamed_2390
Caption: of the adjusted p-value of each term. See also Figure 8—source data 1 and **Figure 8—source data 2**  Enrichment results of the genes in the consensus module (colored ‘turquoise’)

Genes (56): SPAG4, SAMM50, AP2A1, IDS, HPS4, DDX3Y, IRGQ, KCNJ6, RFPL2, CDS2, PLPPR3, G6PD, CPT1C, PNMA3, DHPS, ADRA1D, SNAP29, SLC7A4, CAPN12, CLPTM1, NLGN4X, GGT7, INSM1, SLC1A6, BBC3, CDK16, ZNF223, MISP, ARSG, GP6, FMNL1, ARMC6, LSM14B, ISM1, TRPC5, PRKACA, XRCC1, POLRMT, PDXK, SLC35E1, GRIPAP1, TIMM50, MPPED1, PAK5, GINS1, MAPK8IP2, TMSB4Y, UTP14A, ZNF711, SIRAL2, GSS, KCNJ4, KCTD17, LRFN1, HPRT1, CACNA1F
Column: elife-70779-fig8-data2.xlsx-Raw_enrichment_results-Unnamed_2391
Caption: of the adjusted p-value of each term. See also Figure 8—source data 1 and **Figure 8—source data 2**  Enrichment results of the genes in the consensus module (colored ‘turquoise’)

Genes (54): SULT4A1, PABIR2, IRGQ, ATF5, GSS, PLPPR3, IKBKG, GATD3, TMEM191C, ZFP92, PCDH19, AKAP8, SHANK3, SLC25A14, PRNP, MED26, TASP1, HTR2C, ELFN2, SLC7A4, IGSF5, FBXW9, SSTR2, MMP24OS, SLC25A42, TIMM50, HNRNPL, MAP3K14, NAPB, NANP, SELENOV, KCNN4, MN1, ZNF235, ADGRL1, AZU1, PPP1R3F, GEMIN7, AP2A1, PARVB, CCDC120, FGF22, TMEM185A, RDH13, SYN3, GTSE1, SNAP25, RBM12, SHROOM2, CHGB, JOSD1, MEIS3, USP11, SS18L1
Column: elife-70779-fig8-data2.xlsx-Raw_enrichment_results-Unnamed_2392
Caption: of the adjusted p-value of each term. See also Figure 8—source data 1 and **Figure 8—source data 2**  Enrichment results of the genes in the consensus module (colored ‘turquoise’)

Genes (54): ATP2B3, SLC8A2, COG1, USP27X, AZU1, CRHR1, BORCS8, PLCXD1, PITPNB, NDUFAF5, SLC23A2, WDR45, TNPO2, ZNF285, PALM, HCCS, DNAL4, ZNF41, PHF20, CSTF2, DKC1, TMEM191C, EPS8L1, PNPLA5, UBE2L3, EID2B, ARHGAP36, MED16, ZNF222, TMEM38A, MMP24OS, PDXP, IL13RA2, SELENOV, SLC1A6, PPP1R37, ATF5, CERK, KCNN4, HRH3, SYNDIG1, TRMT6, RINL, LARGE1, RTL8B, MAMLD1, MMP24, PRDM15, SHISAL1, AIRE, WIZ, MCTS2, ZNF473, BTBD3
Column: elife-70779-fig8-data2.xlsx-Raw_enrichment_results-Unnamed_2393
Caption: of the adjusted p-value of each term. See also Figure 8—source data 1 and **Figure 8—source data 2**  Enrichment results of the genes in the consensus module (colored ‘turquoise’)

Genes (54): ZNF223, CLCN5, KCNC3, KLHL13, NKPD1, NCAN, ZNF180, TASP1, SPPL2C, RAB37, MED16, PNCK, EPB41L1, NPTXR, STK26, PPP1R12C, CFAP410, UBE2L3, CHGB, MACROD2, BMP2, DYRK1B, MSL3, PNPLA3, SYN1, UQCC1, TBC1D22A, ASMTL, RTBDN, SIN3B, AP1M1, RTL6, EID2B, TFF3, R3HDM4, TOM1, MISP, APMAP, GALR3, RTL8C, MAGIX, CD99L2, TRMT2B, CABLES2, FBXO27, AKAP8, YPEL1, LYPD5, ZNF473, KPTN, TPX2, XBP1, MPP1, MMP24
Column: elife-70779-fig8-data2.xlsx-Raw_enrichment_results-Unnamed_2394
Caption: of the adjusted p-value of each term. See also Figure 8—source data 1 and **Figure 8—source data 2**  Enrichment results of the genes in the consensus module (colored ‘turquoise’)

Genes (53): LRFN1, PDZD4, ASPDH, TMEM35A, MAPT, WDR44, HS6ST2, KCNC3, SLC37A1, MAST1, ELK1, XKR7, PSMC4, TMX4, R3HDM4, ASMT, EPS15L1, TAFA5, SAMM50, OCEL1, PLPPR3, HAPLN4, CACNA1F, ENTPD6, LRRN4, PCSK2, SYT5, CBX6, ANKRD54, NDUFAF5, NAPA, FADS6, RASD2, DYRK1B, SUMO3, SMIM10L2B, KISS1R, NUDT10, UQCC1, PVR, FRMPD4, BLOC1S3, PRRG3, MAPK1, ZNF222, GID8, ZNF235, NUP50, SPAG4, YPEL1, KREMEN1, DLGAP4, BRCC3
Column: elife-70779-fig8-data2.xlsx-Raw_enrichment_results-Unnamed_2395
Caption: of the adjusted p-value of each term. See also Figure 8—source data 1 and **Figure 8—source data 2**  Enrichment results of the genes in the consensus module (colored ‘turquoise’)

Genes (53): ALG12, PYGB, WDR4, LRRC37A, NDRG3, GABRA3, PSMC4, EXOC3L2, ZSWIM9, FTSJ1, TM9SF4, CBX7, PLCB1, KISS1R, RAB39B, PPM1F, SLX9, SIRAL2, SPAG4, POLR2E, SMIM10L2A, NLGN4X, GPC3, ZNF233, ZNF223, ZCCHC12, RBM12, PPP6R1, EIF3L, AZU1, SLC35E1, PRPS2, TOMM40, DNASE1L1, BABAM1, CHRNA4, RASL10A, BFSP1, RBFOX2, LRRC4B, GARIN5A, MACROD2, PARVB, NUDT11, TM6SF2, DRP2, ZNF546, BMP2, KCTD2, MAPK1, PPP1R3F, FARSA, TIMM50
Column: elife-70779-fig8-data2.xlsx-Raw_enrichment_results-Unnamed_2396
Caption: of the adjusted p-value of each term. See also Figure 8—source data 1 and **Figure 8—source data 2**  Enrichment results of the genes in the consensus module (colored ‘turquoise’)

Genes (53): SYT3, PHF20, GTSE1, LRRC37A2, FLRT3, PGRMC1, TIMM8A, RBM12, PPM1F, MOV10L1, AP1B1, DSN1, KAT14, KCNQ2, ZNF546, SYNGR1, CLPTM1, FOXRED2, CALR, ZNF280B, GINS1, MAGED4B, ABHD8, MED26, LAMP5, ZNF233, MED16, RTL6, BRSK1, USP27X, CBARP, ZFY, SELENOV, YJEFN3, SLC16A8, PNMA3, AP1S2, SLC9A6, TMX4, ZNF780B, ARMC7, PORCN, POLR2E, STS, ADARB1, ZNF285, KIF3B, ATP6AP1, ASPDH, PKNOX1, MARK4, HPRT1, TMEM143
Column: elife-70779-fig8-data2.xlsx-Raw_enrichment_results-Unnamed_2397
Caption: of the adjusted p-value of each term. See also Figure 8—source data 1 and **Figure 8—source data 2**  Enrichment results of the genes in the consensus module (colored ‘turquoise’)

Genes (52): PANX2, JPT1, ERCC2, PNMA6A, TMEM184B, PCSK2, IL11, SHANK1, STEEP1, EFNA2, EEF1A2, GEMIN7, CLCN5, RAD23A, NANP, DNMT3B, SHROOM2, U2AF1, NEFH, ZNF285, CERK, CBARP, POLR3F, FHL1, DDA1, ZNF229, RSPH14, EID2B, ZNF780B, PAK5, GLA, PLCB1, EBP, CILP2, R3HDM4, BLCAP, ZNF280B, CACNG2, SYAP1, GDI1, ZNF780A, MGAT3, EPB41L1, FAM156A, LRRC4B, SYNGR4, PABIR2, NUP50, PHF20, PCBP3, ARL17A, TMEM38A
Column: elife-70779-fig8-data2.xlsx-Raw_enrichment_results-Unnamed_2398
Caption: of the adjusted p-value of each term. See also Figure 8—source data 1 and **Figure 8—source data 2**  Enrichment results of the genes in the consensus module (colored ‘turquoise’)

Genes (51): PBX4, SIN3B, KISS1R, PVALB, GNAZ, PPP1R37, UBL4A, MCTS2, FGF13, MIEF1, PLCB4, GGA3, TMSB4Y, MAP3K10, BFSP1, NACC1, DLGAP4, KLK5, TAFA5, ZNF780A, NNAT, DYRK1B, RTL8C, NUDT10, POLR1G, EFNA2, GPR173, GRIN2D, NSF, RBBP9, ZNF229, CLCN4, PNMA6F, RRP1B, DENND6B, KCNJ4, RBBP7, GTPBP3, NIPSNAP1, ARMCX1, COL6A1, ZNF180, ANKEF1, NECAB3, STMN3, PWWP3A, TBC1D25, NKRF, SIRAL2, SHANK1, UBE2S
Column: elife-70779-fig8-data2.xlsx-Raw_enrichment_results-Unnamed_2399
Caption: of the adjusted p-value of each term. See also Figure 8—source data 1 and **Figure 8—source data 2**  Enrichment results of the genes in the consensus module (colored ‘turquoise’)

Genes (50): NDRG3, SEPTIN6, ARMCX3, PCNT, KCNJ14, POLR2E, DNAJC5, TTC9B, G6PD, NKPD1, HCCS, ALG12, ZNF14, SMIM10L2B, WDR13, SNAP25, MAP1LC3A, ZNF628, FOSB, GRB2, IER2, ATP2B3, TSPYL2, HAS1, UNC13A, REPS2, WNT3, TPX2, LDOC1, VSTM2L, NUDT11, MAP3K10, JOSD1, PVR, APC2, BCR, SEC23B, NF2, ZNF180, ADSL, KLK7, OCEL1, PPP6R2, PSMC4, LAMP5, KCTD17, PDXK, GTSE1, KAT14, PWWP3A
Column: elife-70779-fig8-data2.xlsx-Raw_enrichment_results-Unnamed_2400
Caption: of the adjusted p-value of each term. See also Figure 8—source data 1 and **Figure 8—source data 2**  Enrichment results of the genes in the consensus module (colored ‘turquoise’)

Genes (51): PCSK1N, CBARP, GSPT2, PVR, DRICH1, CACNA1A, ZNF93, ISM1, ZNF649, SMIM10L2A, XKR7, CYTH2, BLOC1S3, TTI1, IKBKG, IQSEC2, MSL3, POLR3F, TOMM40, DSN1, CCDC106, NHS, TTC9B, SLC24A3, CERK, RTN2, PLK5, ARMCX2, ZNF546, EVPL, RPRML, KLK10, GGT7, ZNF512B, GATD3, BABAM1, MAP1S, SLC25A17, PAK5, SBF1, SSTR3, CABIN1, NPTXR, UPF3B, CCNP, APC2, PNCK, MAGEC3, MOV10L1, CABP7, IL17RA
Column: elife-70779-fig8-data2.xlsx-Raw_enrichment_results-Unnamed_2401
Caption: of the adjusted p-value of each term. See also Figure 8—source data 1 and **Figure 8—source data 2**  Enrichment results of the genes in the consensus module (colored ‘turquoise’)

Genes (51): SAMD10, CBX6, ELFN2, SLITRK4, ZNF682, ANKEF1, NAA20, TASP1, TM9SF4, ZNF615, SLC9A6, CCDC157, PDZD4, SLC32A1, INSL3, SRC, PLK5, DKC1, ZNF780B, OPA3, FRMPD4, WNK3, TBC1D22A, KPNB1, MAPK8IP2, EFNA2, AIRE, IGLON5, SLC35A2, LMTK3, ADORA2A, BLCAP, GSS, GALR2, EPN1, CLPTM1, SLC2A11, RBBP9, RNF113A, PLD3, REXO1, TMEM121B, MARK4, ABHD8, MAGED1, ZSWIM4, RAI2, PANX2, CCNP, ST13, TOMM40
Column: elife-70779-fig8-data2.xlsx-Raw_enrichment_results-Unnamed_2402
Caption: of the adjusted p-value of each term. See also Figure 8—source data 1 and **Figure 8—source data 2**  Enrichment results of the genes in the consensus module (colored ‘turquoise’)

Genes (51): DENND6B, MPP1, PALM3, FGF13, UPB1, ERCC2, RHOXF1, TBKBP1, SULT2B1, PLD3, TCEA2, SEC23B, GEMIN7, REXO1, MMP24OS, SHANK3, SCML2, DDA1, ACTR5, ZNF626, KCNN1, NNAT, ALG12, PEX26, FGD1, L1CAM, PDXP, RNF215, PIM2, CFAP61, HAS1, BLCAP, MAGED4B, PWWP3A, PRPS2, AFF2, PPP2R1A, HIPK4, CABIN1, NDUFAF5, L3MBTL2, SNAP25, C20orf203, ZNF780A, RNF157, QPCTL, KLF16, ZSCAN5B, CBX7, BEX5, CFAP410
Column: elife-70779-fig8-data2.xlsx-Raw_enrichment_results-Unnamed_2403
Caption: of the adjusted p-value of each term. See also Figure 8—source data 1 and **Figure 8—source data 2**  Enrichment results of the genes in the consensus module (colored ‘turquoise’)

Genes (51): INSM1, SPHK2, APC2, ZNF649, VSTM2L, MMP24, TRPM2, TUBA8, SLC24A3, ZNF610, SEC14L4, TMSB15A, MAST3, SGSM1, OPRL1, HIPK4, CSNK1G2, TRAPPC2, PRKACA, SPTBN4, DNASE1L1, KLF16, SBF1, C1GALT1C1, MAGED2, LDOC1, GCAT, SYNGR1, MOV10L1, GTPBP3, ZNF66, PLCXD1, FAM156A, CDKL5, ADORA2A, RANGAP1, MACROD2, MAP3K10, NNAT, OTUD5, POLR1G, PPP1R16B, BTBD3, IDS, PRPSAP1, MRPL10, DMWD, BRCC3, DNMT3B, PPP1R37, ZSCAN5A
Column: elife-70779-fig8-data2.xlsx-Raw_enrichment_results-Unnamed_2404
Caption: of the adjusted p-value of each term. See also Figure 8—source data 1 and **Figure 8—source data 2**  Enrichment results of the genes in the consensus module (colored ‘turquoise’)

Genes (51): LOC102724594, SP6, SACK1D, SPTBN4, ASMTL, ISM1, GLRA2, NAA20, ZNF582, NAPB, SUMO3, GPR173, ZNF615, ARMCX5, FOSB, NECAB3, GRK3, PIK3R2, BTBD2, CSNK1G2, RAB39B, MGAT3, UNC13A, GALR3, PCSK2, TTI1, TRO, MAPK8IP2, XIAP, KCND1, ZC3H7B, UBE2O, SLC35E4, LTBP4, RS1, ADGRL1, ZNF430, HSFX1, DBP, UPB1, UQCC1, PLK5, MYPOP, AFF2, TMEM191B, VSTM2L, GDI1, DENND6B, NKPD1, ZNF528, TTC9B
Column: elife-70779-fig8-data2.xlsx-Raw_enrichment_results-Unnamed_2405
Caption: of the adjusted p-value of each term. See also Figure 8—source data 1 and **Figure 8—source data 2**  Enrichment results of the genes in the consensus module (colored ‘turquoise’)

Genes (50): RAB3A, PPEF1, MAP1S, GRIPAP1, TSPYL2, RBM11, ANKRD54, ZNF714, PNPO, CYGB, AP3D1, RTN2, LTBP4, CA11, BLOC1S3, SLC32A1, MIEF1, SEZ6L, ZNF534, NOVA2, BFSP1, REXO1, NUMBL, SLC1A6, TMLHE, TEF, TENM1, TOP1, SHANK3, MAP1LC3A, MAMLD1, GPRASP1, TMEM185A, DGCR6, TTI1, SLX9, PPP2R1A, AP1S2, ZNF667, SYNDIG1, CRNKL1, OSBP2, SPAG4, PPP6R2, BTBD2, CCNP, NDUFAF5, ASMT, G6PD, MAGEH1
Column: elife-70779-fig8-data2.xlsx-Raw_enrichment_results-Unnamed_2406
Caption: of the adjusted p-value of each term. See also Figure 8—source data 1 and **Figure 8—source data 2**  Enrichment results of the genes in the consensus module (colored ‘turquoise’)

Genes (49): GPRASP2, POLR3F, ADARB1, PLCXD1, RBM12, EIF3L, ACTR5, CFAP61, MACROD2, NLGN4X, TFE3, FUT1, PRR15L, IQSEC2, PTPRT, CACNA1I, EGLN2, DRG1, DCAF12L2, ZNF28, IGFL4, NUMBL, RBBP7, DGCR2, ZNF493, INSL3, OPA3, SLC32A1, PLD3, KLF16, CD99L2, GGT7, SBF1, MXRA7, IKBKG, USP51, DESI1, AKAP8, ZNF610, PDHA1, PDE4C, ASPHD2, AP3D1, SPRY3, APMAP, NRIP1, JSRP1, ZFP28, EXOC3L2
Column: elife-70779-fig8-data2.xlsx-Raw_enrichment_results-Unnamed_2407
Caption: of the adjusted p-value of each term. See also Figure 8—source data 1 and **Figure 8—source data 2**  Enrichment results of the genes in the consensus module (colored ‘turquoise’)

Genes (49): DKC1, ZNF528, QPCTL, GPRASP3, ZFY, NFE2L1, SRSF6, FLRT3, JMJD6, JSRP1, PPP1R16B, HPS4, ZNF470, CSNK1G2, KCNN1, UBQLN2, MARK4, RBBP9, MAPK8IP2, STS, ENTPD6, SMARCA1, REPS2, EIF4ENIF1, GABRQ, CYP2A6, HIPK4, ZNF468, PHF20, SH3KBP1, ZNF208, ACTR5, PCBP3, TULP2, PPP5C, GSS, INSM1, LINGO3, USP25, CLTCL1, TRO, WIZ, SSBP4, ADSL, ASMTL, MEI1, CCDC120, EGLN2, SLC16A8
Column: elife-70779-fig8-data2.xlsx-Raw_enrichment_results-Unnamed_2408
Caption: of the adjusted p-value of each term. See also Figure 8—source data 1 and **Figure 8—source data 2**  Enrichment results of the genes in the consensus module (colored ‘turquoise’)

Genes (49): AP1M1, TMEM184B, PRR14L, UBE2Z, PPP1R16B, L3MBTL1, EIF1AX, LINGO3, ZNF845, NAPB, TMPRSS9, SREBF2, MFSD11, B9D2, MAST3, SPIN3, ERCC2, PNMA8A, SLC25A17, CYP2A6, SEC23B, MMP24OS, WDR45, CHODL, NHS, EPB41L1, ZNF91, SHANK3, ARSL, USP9Y, MAGEH1, DMWD, MPP1, ELL, PYGB, SACK1D, SMIM17, ZNF28, MN1, COL6A1, DHDH, BTBD2, SPTBN4, BEX1, NSDHL, SEPTIN5, BFSP1, SHROOM2, OCRL
Column: elife-70779-fig8-data2.xlsx-Raw_enrichment_results-Unnamed_2409
Caption: of the adjusted p-value of each term. See also Figure 8—source data 1 and **Figure 8—source data 2**  Enrichment results of the genes in the consensus module (colored ‘turquoise’)

Genes (49): LHB, ZNF835, SACK1D, USP51, PITPNB, GNB1L, CYP2A7, TOX2, MAGIX, REX1BD, ZNF331, MYPOP, DLGAP4, PIK3R2, DNAJB7, RPS6KA3, PHOSPHO1, ASMT, DEPDC5, NCAM2, SLC24A3, TMPRSS9, ATP1A3, SPIN2B, AP3D1, FTCD, GNG7, MMP24, GINS1, STS, MGAT5B, PNMA3, PNMA8B, PTPRT, TNFRSF13C, SYNDIG1, LTBP4, POLR1G, UTP14A, BRCC3, ZNF468, KCNJ4, CLCN4, DDX3Y, EPS15L1, ZNF675, RAI2, SEC23B, RAB40A
Column: elife-70779-fig8-data2.xlsx-Raw_enrichment_results-Unnamed_2410
Caption: of the adjusted p-value of each term. See also Figure 8—source data 1 and **Figure 8—source data 2**  Enrichment results of the genes in the consensus module (colored ‘turquoise’)

Genes (49): GDAP1L1, NOVA2, HCCS, SCML2, MYADM, XBP1, ARSL, SLC35E1, NANP, GNG7, NUMBL, NXPH3, SRSF6, PEG3, TK1, B9D2, ZNF681, DNAL4, NAA20, CNKSR2, PNMA6A, UTY, NDRG3, TCEAL1, SMIM45, APP, FOSB, L3MBTL2, JSRP1, SHROOM2, RTL10, LIN7B, PCNT, UBQLN2, TMEM59L, STK26, SLC24A3, ZNF845, RAB3A, TOP1, CALM3, TMLHE, UQCC1, GRIK5, ENTPD6, SYP, DIRAS1, YWHAH, FAAH2
Column: elife-70779-fig8-data2.xlsx-Raw_enrichment_results-Unnamed_2411
Caption: of the adjusted p-value of each term. See also Figure 8—source data 1 and **Figure 8—source data 2**  Enrichment results of the genes in the consensus module (colored ‘turquoise’)

Genes (48): SPIN3, KREMEN1, IGFL4, MCTS2, LINGO3, PTPRT, CDKL5, MSL3, CACNA1F, PNMA6F, PYGB, THOP1, SPAG4, SPOP, RANGAP1, C19orf73, SPRY3, DIRAS1, KLHL26, DACT3, MED26, SEPTIN3, ADAMTS5, CFAP61, GPC3, ARVCF, TMSB4Y, HCCS, ATP1A3, L3MBTL1, NAA20, RFPL2, PGS1, PDE4C, ZNF304, ZNF574, NPTXR, KLHL34, FITM2, ARSF, EGLN2, ZNF331, ZNF726, IL17RA, RTN2, PRKCG, ZXDB, DSN1
Column: elife-70779-fig8-data2.xlsx-Raw_enrichment_results-Unnamed_2412
Caption: of the adjusted p-value of each term. See also Figure 8—source data 1 and **Figure 8—source data 2**  Enrichment results of the genes in the consensus module (colored ‘turquoise’)

Genes (49): SSBP4, NLGN4X, RAB9B, RBM12, STRN4, TTPAL, ZFY, GRIK5, MYADM, THOP1, INSM1, DEDD2, CBX6, VSTM2B, ZNF554, MSL3, GINS1, OPA3, ARHGEF9, B9D2, PPFIA3, HPRT1, SRSF6, BLCAP, TMEM121B, MBTPS2, ZC3H7B, TOX2, ZNF749, TMPRSS9, PPEF1, FAM117A, TANGO2, FRMPD4, RASL10A, ZFP92, CRTC1, TCF20, SPIN2B, PPP5C, SYN3, HEMK2, CACNG7, CRNKL1, TPX2, QPCTL, PPP1R3F, TIMP2, TMEM38A
Column: elife-70779-fig8-data2.xlsx-Raw_enrichment_results-Unnamed_2413
Caption: of the adjusted p-value of each term. See also Figure 8—source data 1 and **Figure 8—source data 2**  Enrichment results of the genes in the consensus module (colored ‘turquoise’)

Genes (48): PHF20, ZNF574, ZNF772, LARGE1, ATP1A3, ZCCHC18, ZNF556, SHROOM2, ZXDB, DMWD, TEF, SIN3B, NANP, PEX26, ZNF526, RTN4R, USP27X, PTCHD1, CFAP61, MBOAT7, SLC17A7, SERINC3, GNG7, PRKCG, FKRP, HOMER3, XKR7, TRAPPC2, QPCTL, CBX7, RRP7A, FRMPD4, PDHA1, PNMA8C, CANT1, NAPB, ATP2B3, KAT7, RWDD2B, NNAT, FITM2, L3MBTL1, AMER1, MOSPD1, ELL, AP1B1, ZNF554, C19orf12
Column: elife-70779-fig8-data2.xlsx-Raw_enrichment_results-Unnamed_2414
Caption: of the adjusted p-value of each term. See also Figure 8—source data 1 and **Figure 8—source data 2**  Enrichment results of the genes in the consensus module (colored ‘turquoise’)

Genes (49): ITGA3, ZNF556, DDX3Y, AP1S2, INSM1, ZNF549, TUBA8, PKIG, PNMA8A, LENG9, VSTM2L, SH3KBP1, CSDC2, TOM1, GRIK5, ASB12, PACSIN2, OCEL1, DMWD, RBFOX3, SUGP2, ARHGAP35, CCNE1, GSK3A, SCAF1, CLCN4, DLGAP4, DIRAS1, ZNF57, TM9SF4, ARHGEF9, SYNGR1, RTL8B, PRPS2, ACOT9, PWWP3B, TOX2, ZNF74, SYNDIG1, MCTS2, CCT8, CACNG8, MYPOP, NEFH, DEDD2, PNCK, REX1BD, TTPAL, CLCN5
Column: elife-70779-fig8-data2.xlsx-Raw_enrichment_results-Unnamed_2415
Caption: of the adjusted p-value of each term. See also Figure 8—source data 1 and **Figure 8—source data 2**  Enrichment results of the genes in the consensus module (colored ‘turquoise’)

Genes (50): SCARF2, ZNF416, KIF3B, THOP1, ARMC6, TTI1, DESI1, NPAS1, TPX2, NIPSNAP1, NLRP2, RTL8C, HCCS, TSHZ3, NUDT10, MYPOP, CBX8, SYAP1, PRMT1, ZC4H2, GRIK1, UTY, BABAM1, MGAT3, TMEM191B, MBOAT7, NDRG3, SERINC3, TRAPPC2, ZNF77, CIC, ZNF574, AMER1, RADX, PDK3, KCNK15, TMEM59L, TTLL1, GDAP1L1, ZNF57, PDK2, ZNF526, APMAP, PDZD4, NOVA2, NAPB, RASD2, MAP7D2, PNMA8B, THOC5
Column: elife-70779-fig8-data2.xlsx-Raw_enrichment_results-Unnamed_2416
Caption: of the adjusted p-value of each term. See also Figure 8—source data 1 and **Figure 8—source data 2**  Enrichment results of the genes in the consensus module (colored ‘turquoise’)

Genes (51): ENTPD6, XKR7, RNF128, KLHL22, CALM3, DSN1, FITM2, L1CAM, NIPSNAP1, MSL3, SLC9A6, GSK3A, MCAT, IGFL4, ZC3H12B, ABHD8, SLC25A42, SYNDIG1, CBX4, LENG9, KCNK15, TIAM1, EIF1AX, ASB12, NOVA2, RIMS4, BBC3, TAB3, GLRA2, GP6, FOXRED2, ZIK1, PAFAH1B3, MEI1, ZNF554, SLC32A1, CPT1C, ZNF77, ANKRD27, RBBP7, SAMD14, NF2, NUDT11, DEDD2, DNASE1L1, TMSB4Y, KLHL26, DGCR6, TLE6, DNMT3B, MIEF1
Column: elife-70779-fig8-data2.xlsx-Raw_enrichment_results-Unnamed_2417
Caption: of the adjusted p-value of each term. See also Figure 8—source data 1 and **Figure 8—source data 2**  Enrichment results of the genes in the consensus module (colored ‘turquoise’)

Genes (49): AP1S2, NF2, TTLL12, DNASE1L1, CNKSR2, MEIS3, DGCR2, ZNF530, PRPS2, HUNK, PPP1R9B, ZNF556, TLE6, PRR19, TDRD12, CACNG2, ZC4H2, RIMS4, DACT3, NECAB3, FHL1, AP2A1, APMAP, TBC1D8B, TBC1D16, REPS2, PPP5C, CIC, SREBF2, ATP6AP1, CABP7, SRC, PI4KA, TTPAL, EPS8L1, BORCS8, YWHAB, ZNF526, ACTR5, DDA1, PYGB, ADSL, TM9SF4, AR, GSPT2, LANCL3, CRTC1, NLRP2, TLE5
Column: elife-70779-fig8-data2.xlsx-Raw_enrichment_results-Unnamed_2418
Caption: of the adjusted p-value of each term. See also Figure 8—source data 1 and **Figure 8—source data 2**  Enrichment results of the genes in the consensus module (colored ‘turquoise’)

Genes (49): GTPBP3, FAAP24, ENTPD6, PKIG, ZNF134, MAP1LC3A, ZC3H12B, SLC8A2, CCDC157, MRTFA, YWHAB, NCAN, GNA11, RDH13, NHS, PAFAH1B3, BLCAP, PPP1R16B, KCTD17, TLE5, PPP1R12C, CABP7, TOMM34, SNAP29, CLTCL1, SYAP1, SGSH, MAGED4B, HOMER3, FGF13, XK, TNFRSF13C, PNMA8C, STRN4, PJA1, ATF5, MPPED1, PRPS1, TMEM145, MIS18A, ATP6AP1, KLHL34, KIF3B, ZNF57, GSK3A, XYLT2, GDI1, TRAPPC2, GINS1
Column: elife-70779-fig8-data2.xlsx-Raw_enrichment_results-Unnamed_2419
Caption: of the adjusted p-value of each term. See also Figure 8—source data 1 and **Figure 8—source data 2**  Enrichment results of the genes in the consensus module (colored ‘turquoise’)

Genes (48): RBBP7, TSC22D3, ZNF551, DNMT3B, GNA11, NANP, RAI2, NNAT, PYGB, SSTR3, MCHR1, PJA1, FAM156A, GGT7, UBL4A, KPTN, FKRP, SACK1D, SEPTIN3, CELF5, UNC13A, SEPTIN5, PRR19, CLTRN, GDI1, SYT5, P2RX6, PNMA8A, MEGF8, NALF2, KCNK15, RNF215, SLC26A11, MCF2, SULT4A1, PPP1R12C, EPN3, CIC, WFDC2, SUGP2, URB1, ZNF77, GPATCH1, MBTPS2, DYNLT3, KCNS1, HAPLN4, ZNF473
Column: elife-70779-fig8-data2.xlsx-Raw_enrichment_results-Unnamed_2420
Caption: of the adjusted p-value of each term. See also Figure 8—source data 1 and **Figure 8—source data 2**  Enrichment results of the genes in the consensus module (colored ‘turquoise’)

Genes (48): AP1S2, REPS2, LDOC1, RRP7A, GPR173, PAFAH1B3, SYNJ1, ACOT8, TOP1, WDR88, UBL4A, SYTL5, MCTS2, SLC7A4, KCNC3, DLG3, CACNA1G, FZR1, SEC14L4, PTCHD1, ELFN2, SLC25A17, PPP6R1, MAP1S, SCML2, TLE6, ACSL4, NAPA, SYT5, PNPLA5, GNB1L, CNFN, PNMA8B, VSTM2L, RIMS4, TM6SF2, NECAB3, NANP, ARMC6, G6PD, ARHGAP35, ZNF154, CELF5, PIGT, GSS, NALF2, ENDOV, TMEM145
Column: elife-70779-fig8-data2.xlsx-Raw_enrichment_results-Unnamed_2421
Caption: of the adjusted p-value of each term. See also Figure 8—source data 1 and **Figure 8—source data 2**  Enrichment results of the genes in the consensus module (colored ‘turquoise’)

Genes (48): SLC35E4, IFNAR1, MCTS2, MAGEC3, PNPLA3, PHLDB3, NPAS1, BRSK1, SYAP1, TMEM191C, IKBKG, XKR7, PDXP, TTI1, ZMYM3, INSL3, NPTX1, RTL10, ZSWIM9, TSPAN7, TSPYL2, PPP6R1, PACSIN2, SLC25A42, MAP1LC3A, LRP3, CDKL5, ZSWIM3, MFSD12, MMP24OS, DLG3, PRR19, MEGF8, YJEFN3, G6PD, YWHAB, ZNF671, WFDC2, PAK3, CALM3, PTPRT, NHS, ST13, FZR1, TLE5, ACOT9, CA10, GARIN5A
Column: elife-70779-fig8-data2.xlsx-Raw_enrichment_results-Unnamed_2422
Caption: of the adjusted p-value of each term. See also Figure 8—source data 1 and **Figure 8—source data 2**  Enrichment results of the genes in the consensus module (colored ‘turquoise’)

Genes (48): UBE2L3, CILP2, TOM1L1, OSBP2, GCAT, IL11, TMEM143, DNAJC28, PPEF1, TJP3, MMP24, IQSEC2, RBBP7, KCNN1, BRSK1, ZNF575, TMEM145, DACT3, MFSD12, GGT7, IKBKG, XKR7, GNA11, BORCS8, ZNF587B, DNAJB7, NONO, KCNS1, ZMYM3, CTSA, KIF3B, RPTOR, SAMM50, CNFN, BBC3, ACOT8, ATP6AP2, SLITRK4, SLC32A1, ASPDH, ARVCF, SRSF6, TTLL1, GPI, DCX, EIF2S3, DKC1, RAI2
Column: elife-70779-fig8-data2.xlsx-Raw_enrichment_results-Unnamed_2423
Caption: of the adjusted p-value of each term. See also Figure 8—source data 1 and **Figure 8—source data 2**  Enrichment results of the genes in the consensus module (colored ‘turquoise’)

Genes (49): YPEL1, COX11, TRPC5, ZNF335, DKC1, MPP1, UQCC1, CASK, MEIS3, DRG1, ACTR5, XRCC1, PDHA1, NCAN, PIP5K1C, PARVB, CELF5, TMEM185A, STRN4, ZSWIM3, BAIAP2, MATK, INPP5J, PBX4, GSS, IL11, PHLDB3, MEGF8, ANKRD54, UBE2S, REPS2, TM9SF4, L3MBTL1, MAST3, NONO, C20orf203, LRRC4B, MCAT, NHSL2, L3MBTL2, PDK3, FGD1, TANGO2, SYS1, SYNGR4, SCML2, GART, PDCD2L, ZNF814
Column: elife-70779-fig8-data2.xlsx-Raw_enrichment_results-Unnamed_2424
Caption: of the adjusted p-value of each term. See also Figure 8—source data 1 and **Figure 8—source data 2**  Enrichment results of the genes in the consensus module (colored ‘turquoise’)

Genes (48): ZNF628, FZR1, ZNF575, ZNF14, FKRP, DNMT3B, SLC12A5, TJP3, CDKL5, CCDC188, EIF4ENIF1, MMP24, SPAG4, DRG1, TOX2, SH3KBP1, MPP1, KRABD4, KIF3B, KLHL13, HLF, TTLL12, ZSCAN1, NHS, SYT3, HAPLN4, UBE2S, PIGT, ZNF181, MAGED2, PVALEF, PIK3R2, RTL5, EIF3L, LANCL3, CTSA, CNFN, HSFX1, RANGAP1, BRCC3, SLC8A2, ZFR2, PPP1R16B, GRIN2D, RTL6, MAPK1, IRGQ, SLC5A3
Column: elife-70779-fig8-data2.xlsx-Raw_enrichment_results-Unnamed_2425
Caption: of the adjusted p-value of each term. See also Figure 8—source data 1 and **Figure 8—source data 2**  Enrichment results of the genes in the consensus module (colored ‘turquoise’)

Genes (49): WDR44, ZNF93, ZNF30, SHANK1, BRCC3, CD99L2, XRCC1, RAB39B, CDH22, C20orf203, TM6SF2, KPTN, PHLDB3, RTN4R, SLC9A7, PISD, TRO, MATK, SLC16A8, CCDC106, UQCC1, RAB3A, NECAB3, WFDC2, MPPED1, PPM1F, NUP50, ATCAY, GDAP1L1, NPAS1, FSCN2, CYTH2, ARHGAP35, EIF1AX, EIF4ENIF1, ZC3H7B, MFSD12, KCNE2, ZSCAN18, XK, MMD, ZNF628, RAI2, CITED1, SACK1D, SLC12A5, KCNN4, RBM12, PPEF1
Column: elife-70779-fig8-data2.xlsx-Raw_enrichment_results-Unnamed_2426
Caption: of the adjusted p-value of each term. See also Figure 8—source data 1 and **Figure 8—source data 2**  Enrichment results of the genes in the consensus module (colored ‘turquoise’)

Genes (49): GABRA3, CCDC106, ZNF575, TP53RK, KLK5, ZNF329, SIRAL2, MAP1LC3A, DYNLT3, NPAS1, RAB39B, ZNF682, TEF, SULT4A1, PISD, PDE4C, FXYD7, ARHGDIA, PIP5K1C, LYPD5, NAPA, DNMT3B, PDHA1, PABPC1L2B, CNKSR2, FITM2, ZNF74, PHF20, ZFR2, TMLHE, BBC3, CDK16, CHAF1B, USP51, ACOT8, NOG, LMTK3, NMRK2, EPN1, ZNF280B, BAIAP2L2, SPAG4, TOP1, YJEFN3, ZCCHC12, DEPDC5, CDH22, SCML2, IRGQ
Column: elife-70779-fig8-data2.xlsx-Raw_enrichment_results-Unnamed_2427
Caption: of the adjusted p-value of each term. See also Figure 8—source data 1 and **Figure 8—source data 2**  Enrichment results of the genes in the consensus module (colored ‘turquoise’)

Genes (49): TP53RK, TSPAN7, PRR14L, ATCAY, GABRQ, USP11, TMEM184B, SCARF2, GGT7, SH3KBP1, SPRY3, PGRMC1, ZNF541, MEIS3, ZNF626, KLHL34, EPN1, SSBP4, TMLHE, TTPAL, XRCC1, PTPRT, EEF2, MAFG, PPEF1, PABPC1L2A, DMKN, SULF2, GNAZ, EPB41L1, ZNF222, GTSE1, PNPLA5, KLK7, BBC3, UBQLN2, DGKE, SIM2, RBM12, CSDC2, SULT2B1, YWHAH, ZSCAN5B, ZNF544, KCNN4, TJP3, CILP2, ZSWIM3, NECAB3
Column: elife-70779-fig8-data2.xlsx-Raw_enrichment_results-Unnamed_2428
Caption: of the adjusted p-value of each term. See also Figure 8—source data 1 and **Figure 8—source data 2**  Enrichment results of the genes in the consensus module (colored ‘turquoise’)

Genes (50): DLGAP4, KLK10, UPK1A, SPIN3, ZFY, NAP1L2, MAP1LC3A, ERVK3-1, ZSWIM9, MAP7D2, SERINC3, HLCS, SPRY3, IRGQ, MEIS3, PBX4, PHF20, ZSCAN5A, SULF2, ZSCAN5B, MYADML2, DESI1, ZBTB7A, ATP6AP2, ZNF223, NSDHL, CTSA, MATK, MBTPS2, BCR, NMRK2, DEPDC5, ZNF41, ELL, KLHL22, KCNB1, CHIC1, ZNF66, SH3KBP1, SEPTIN6, ZNF222, PNPLA3, KCNJ4, AKAP1, SLC8A2, RFPL2, CERK, SPHK2, GSS, SRSF6
Column: elife-70779-fig8-data2.xlsx-Raw_enrichment_results-Unnamed_2429
Caption: of the adjusted p-value of each term. See also Figure 8—source data 1 and **Figure 8—source data 2**  Enrichment results of the genes in the consensus module (colored ‘turquoise’)

Genes (48): PTCHD1, PTGIS, NDRG3, DBP, PKIG, RNF113A, CASK, ZNF335, ZFY, ZNF14, IGLON5, ZNF223, ZSCAN22, L3MBTL1, VPREB3, EIF1AX, EEF2, PI4KA, SAMM50, KCNB1, EPX, ZNF235, ZNF430, GGT7, REX1BD, JOSD1, ZNF582, NOTUM, PNMA3, TBC1D22A, MAP7D2, ZFR2, CREB3L3, DYRK1A, PROSER3, SLC16A2, MEI1, TMEM143, FTSJ1, LYPD5, MMP24OS, EPB41L1, CHIC1, YWHAH, SPIN2B, SYN3, KPTN, SLC8A2
Column: elife-70779-fig8-data2.xlsx-Raw_enrichment_results-Unnamed_2430
Caption: of the adjusted p-value of each term. See also Figure 8—source data 1 and **Figure 8—source data 2**  Enrichment results of the genes in the consensus module (colored ‘turquoise’)

Genes (49): ZNF714, ZNF584, ZNF233, PTGIS, NPHS1, DNAL4, DSN1, MMP24OS, SLC12A5, CA11, DLGAP4, KCNJ6, ACOT9, TMSB4Y, TMEM59L, SYNGR4, PNMA6A, ATCAY, ZNF682, SLC2A11, PORCN, MMP24, KRABD4, ZBTB7A, RHOXF1, ZNF93, KCNK15, NAPA, KPTN, PARVB, TAFA5, LARGE1, EIF1AX, VSIG10L, CNKSR2, TOX2, RFPL2, B4GALT5, SERPIND1, TSPOAP1, RAC3, ZNF667, RLIM, ZNF235, SREBF2, ZXDB, ZNF222, ANKRD24, SLC16A2
Column: elife-70779-fig8-data2.xlsx-Raw_enrichment_results-Unnamed_2431
Caption: of the adjusted p-value of each term. See also Figure 8—source data 1 and **Figure 8—source data 2**  Enrichment results of the genes in the consensus module (colored ‘turquoise’)

Paper: PMC9005191 (part 150 of 167)
